Source: Rummagene, which extracts columns of genes from supplementary tables. Genes are given as human symbols even where the study used another organism, and not in the table's order.

Genes (14): CA9, CAV1, CDKN2A, DDIT4, DUSP1, EGFR, HIF1A, IFNG, NOX4, PTGS2, SLC2A1, SLC3A2, TFRC, VEGFA
Column: fphar-13-851540.nxml--Gene_symbol
Caption: freedom was 5.37, whereas the maximum degree of freedom was 19 (Figure 1E and **Table 1**)  Information of GSH anti-oral cancer genesPTGS2EGFRHIF1ACDKN2AVEGFAIFNGDUSP1NOX4SLC3A2SLC2A1CAV1CA9TFRCDDIT4

Paper: PMC8963897
